Paper: PMC12359183
Source: Rummagene, which extracts columns of genes from supplementary tables. Genes are given as human symbols even where the study used another organism, and not in the table's order.

Column: mmc3.xlsx-Exclusive_VEH-Gene_ID
Genes (39): FLII, SGSM3, STK24, RAB33A, SPNS1, ARL2, SPRYD4, IDH3A, DSG1, ABR, SLC39A6, TBC1D4, GMDS, CTNNA1, KIAA0825, TMEM131, NECAP1, TUBAL3, NDEL1, UCN, OSBP, UBE2Q1, MAPK1, PRMT8, SLC30A7, CTPS2, MTMR3, RAB8A, NIN, UTS2, ATP5PD, IGBP1, NDE1, MEPCE, STK25, SLC27A1, PIK3C2A, ALS2, BRCA1

Column: mmc3.xlsx-Exclusive_MD-Gene_ID
Genes (48): CCDC160, CLIC1, MYH10, EYA4, RCN2, MAP2K2, CSTF2, SMC3, SLC25A18, RABL6, KIF7, NLRX1, MAP2K1, PGK2, LRRC7, NSUN2, NAP1L4, GATAD2B, SNX2, CSNK2A1, MPDU1, ZC3H15, SLC38A2, STAMBP, ELOC, TAF7, NUDT21, TXNDC12, EPB41L4B, HAUS4, PFKP, PRPH, ATP6V1B2, QSER1, DNM1, MID1, MAP7D3, SDHB, TMEM43, SDE2, NMT2, TMED10, NMT1, SLC30A9, CPSF1, OTUD4, RUFY1, HDGFL2

Column: mmc3.xlsx-Common_VEH_and_MD-Gene_ID
Genes (1287): RBM12, SF3B3, TUFM, RBBP6, RAB32, HNRNPA0, CYB5R1, SNRPD1, NUP93, CRKL, TECR, TSLIG3A, FAM114A2, UBXN4, SPDL1, PPP2R2A, ALDH3A2, RTN4, RPL35A, GLRX3, USP30, DNAJB4, TUBB3, RPS14, GK, HSPH1, GEMIN5, EDF1, DNAJC7, FUBP3, RPN2, COPG2, DHX8, HBS1L, GPAM, TSLIG3B, ZNF207, AHCY, SEC24C, PEX13, PPP2R1A, PSPC1, GFPT1, CORO2A, SMAP1, RPS3A, PNN, TTC1, DNM1L, PPIA, H1-3, SMARCA4, MRPL20, HNRNPUL1, BRAP, AFDN, ACBD3, HECTD1, SRP68, KPNB1, EPB41L3, CHD3, TIMM44, XPO4, SMG7, EIF4G2, RAP2C, EI24, NASP, CPNE3, PRPS2, HNRNPU, VPS4A, FDFT1, NKAPD1, SLC25A11, STMN1, ACACB, RAB24, IARS2, IGF2BP1, ZFR, SKA3, SFXN1, ELP4, PRDX5, RPL17, MARCKS, GLUD2, RPL12, EDC3, TPI1, RAP1B, NLE1, CAPZB, GLUD1, MLX, PTBP3, RARS1, UBB, ATAD3C, ARF3, NUP205, MICU1, NPM1, SND1, PAICS, PCCA, SRSF3, RAB6B, FERMT2, VDAC1, RAB1A, FAM133B, RPS12, ARMC10, TFG, CHMP5, CCNT1, ACSL3, CHD7, CHERP, QSOX2, HDLBP, GAPDHS, ANXA2, CACYBP, SEH1L, BNIP3, RAB23, MAPRE2, POLR2H, GSPT1, THEM6, RPL14, RBMX, PRKCD, FUNDC2, PPP6R3, RPS7, PPP1CC, COQ8A, OCRL, ZMIZ1, UBE2M, ATP1A1, H2AC20, CRMP1, EPB41, RAB3A, CORO1B, MCL1, NDUFA10, CPT1A, SMARCC2, BUB1B, RPS21, ALDOA, CLTCL1, CTNND1, RAC3, XIAP, SAFB2, HLA-G, EIF5AL1, STX17, PPIG, SFSWAP, P4HB, WIPI2, VIRMA, GOLGA3, COX11, ARHGAP1, SEC23B, BSDC1, LAS1L, SLC1A5, PRPS1L1, HNRNPC, PRMT1, PTBP1, SRSF6, INF2, PRKAR2B, RPS18, SNX1, COMMD9, IPO11, KPLCE, KRT2, SCYL2, USP15, NUP160, CEP170, VAPB, ACLY, ZW10, RANGAP1, YLPM1, FLNB, FLAD1, MICOS13, CTTN, PLS3, RAB3D, RAB7A, ENO3, DVL3, NUP155, RIF1, RRAS2, RPL26L1, ANXA7, CANX, HSDL1, RGPD3, S100A11, EEF2, SH3PXD2B, TTK, GNAI3, SAR1A, C9orf72, BNIP3L, IFT27, PPP1CA, AP1G1, NDUFA9, CISD1, ATP2B1, SNAP23, EEF1G, AHSA1, ACOT2, TRAK2, TUBB6, RPL6, RPL38, PCK2, RPL27A, FARSA, NKTR, DDX5, ATP5F1A, RPL35, NDUFAF4, ANK2, RCC2, ACTR1A, RPL4, RHOT2, SDHA, TUBA1B, RAB11B, NCOA2, SHMT2, MTCH2, RPL37A, UBAP2L, RPS23, TOMM40, JMJD1C, CLINT1, LBR, DDX3Y, LDHA, CSRP2, PEX1, ARMCX3, SLC39A14, ADAR, AMOTL1, PTPN11, SERPINH1, RPS16, H2AX, HNRNPH1, PDIA6, PGRMC2, EIF4A2, IFIT5, U2SURP, GTF3C5, SUGT1, DLAT, EHBP1L1, HSP90AB1, RPL24, ARIH1, RPL5, CKAP4, PHB1, TTC27, GMPS, AKAP9, TOMM70, DDX17, SREK1, HACL2, LARS1, RINT1, GAPVD1, PRDX2, RPS15A, NUBP2, NSFL1C, H1-2, PMAIP1, PFAS, PLEC, ATXN2L, SLC25A46, HKDC1, COPA, MFF, KNTC1, ECPAS, VPS51, PRKCH, ABCF2, HSP90AA1, PREB, HNRNPK, NUP107, PPIB, OGT, NDUFB11, RPL18A, MRE11, ARF4, MBD3, PRRC2A, SIN3A, RPL23, TMCO1, CAP1, RPL10, WDR18, PC, TIMM17B, MYH9, SLC3A2, CCDC47, BCAS3, CNN3, TUBB, IGF2R, PPP1R15B, RAB10, MYH11, NUP98, CYB5R3, LRRC57, SPCS3, UMPS, MARCHF5, FKBP8, PEX5, CAND2, HNRNPA2B1, APOOL, RAB35, TRIP6, SNRNP70, CNP, NME3, SYBU, FAU, NBR1, NCOR1, MIGA1, UBE2O, CAD, SLC25A22, GPATCH8, RGPD8, HIGD2A, HSPA5, TKT, TMEM33, PRPF8, TUBA1C, COIL, MYL6, DHCR24, YBX1, CIAO2B, LANCL2, SREK1IP1, TRIM25, PIKFYVE, RAB5C, VCPIP1, NARS1, RNH1, ELAC2, PELO, SF3B1, U2AF2, UPF1, NCOA3, RING1, PSMD3, HNRNPH3, SCAMP3, ABCD3, CARM1, SLFN11, HNRNPD, RRM1, ZYX, CCT6A, DDX50, UBA52, CIP2A, ARF1, TEX10, BSG, SUPT5H, MASTL, LPCAT2, SEC16A, NCAPD2, PPP2R2B, CKB, ELAVL1, TIMMDC1, DVL2, H3-5, OPA1, LPCAT1, PSMD12, CPSF3, HSD17B10, TWF2, NOLC1, GSK3B, FHL1, XRN1, TUBB2B, UBR4, CSE1L, EIF2A, PKM, SMCR8, NUDT5, PSMD8, LRRC59, LRRC1, RPS5, SH3PXD2A, SLC25A10, GRB2, STAT3, B4GALT3, TOMM22, RPL19, H2AC1, EPB41L5, PHB2, RUVBL1, DCAKD, LRRC40, EMD, RPSA, EDC4, TRAP1, DHRS1, H2AC6, SRSF11, RPL22, STRAP, ENO2, RAC2, MTNAP1, TDRKH, EIF4G1, MRPL10, LRRC47, BAG6, ASNS, MMS19, TAB2, ERC1, MSTO1, RAB3B, SYNCRIP, PFN1, RBM39, SLC27A4, PLS1, RAF1, AP3D1, TPR, DDX46, DAZAP1, NUP62, TACC1, STK38, PXN, VMP1, PNMA2, NUP133, HEATR1, DDX42, SNRPD2, GALK1, RAB3GAP2, PRPS1, BCLAF1, PRXL2A, SSB, GNL3, ENO1, RPL29, ZNG1F, SEC61A1, CKAP5, NF1, ANKMY2, SEC24B, BAX, CNTNAP4, SLC25A5, HFE, IPO4, ARID1B, YKT6, PEX6, HSD17B12, NONO, LDHB, TAGLN3, SCRIB, BCR, TNRC6B, MAGED1, PUM1, PLIN3, PEX14, GEMIN4, PRDX3, SNAP29, PALD1, DDX21, DSC3, OGA, PLD6, RBM14, NUP214, BTAF1, DDX41, SNRNP200, TCP1, CAND1, TIMM50, OAT, SCO2, LARP1, IMMT, IDH2, SYAP1, CSTF3, CCNB1, TUBB2A, ADD1, GAPDH, TOX4, RANBP1, IK, ARGLU1, SERBP1, TBC1D15, MARCKSL1, DYNC1H1, LARP4B, DLD, PCBP1, DNAJB1, PLRG1, HLA-A, ALG1, PRPF6, DLGAP5, KEAP1, DDX52, MATR3, AP2B1, AGK, SIRT1, CHMP2B, HNRNPA1L2, EXD2, DBN1, PARK7, PUF60, AP3B1, EIF5, STAG2, ZBTB33, XRCC5, DDX6, RAPGEF6, USP9X, EWSR1, MCMBP, LARS2, LTN1, RAB27B, CCT7, RPL27, MTX2, XPNPEP3, GBF1, APBB1, RPLP2, SHMT1, EIF4A1, PDLIM5, RGPD1, RAB1B, POLDIP3, XPO7, DDX1, LSM14A, GNAS, ALDH1B1, PPA2, H3-4, CNN2, FBXO22, THRAP3, TRMT10C, SLC16A1, ILF3, RPS3, EIF3CL, RAB27A, RBFA, MED19, SEC63, TBL2, DDX3X, ATAD3B, PCM1, FBXL4, DSG2, NCAPH, GANAB, EIF5A2, HNRNPA3, ERBIN, HNRNPM, TRIM28, DDX20, TOMM20, SYNE1, SPTLC1, NUDC, RGPD2, AMOT, DSP, NUP88, DYNLT1, FAF2, DICER1, GPATCH1, MRTFB, HLA-E, GAK, MTHFD1, BUB1, RTN3, PDCL, ACSL1, USP5, RPS8, RBBP7, PDAP1, MFN2, LARP4, NRBF2, GCAT, CALD1, WARS1, CDIPT, LIMD1, MYH14, DPYS, TNRC6C, PRRC2C, CNDP2, NUMA1, PPP2R2D, NME1, PPA1, EIF4H, PDHB, ALDH7A1, USP7, SSBP1, PLK1, TCF20, DNM2, HCFC1, TXN, CFL1, EFHD2, IBA57, HAUS6, AARS1, TNPO3, TIMM23, MAT2A, MYBBP1A, SLC7A5, ACOT1, SNRNP27, UQCRC2, KHDRBS1, ATP5PO, ABCF1, ERCC6L, PUM2, LCP1, RAD50, CFL2, RPLP0, CSTF1, IMPDH2, PAM16, BCL2L13, ZNG1B, RPL10L, TAGLN2, DSTN, PPM1G, SRSF8, SLC25A1, TUBA1A, OXA1L, PATL1, PRPF38A, UNC45A, SAFB, ATP5F1C, HSP90B1, MTHFD1L, YWHAB, OLA1, SEC24A, VPS13C, SYNJ2BP, H2AC7, CDC23, PRRC2B, USP10, EPS15L1, RAVER2, OSBPL10, CDC42EP1, TTC28, EIF3A, CTPS1, BAG4, MCM4, TCOF1, PHGDH, HK2, SRSF2, RAD21, SLC25A3, PRPF40A, NHLRC2, CWF19L2, KIF11, TNPO1, HOOK2, RPL7A, ECHS1, EIF3B, ATP2A1, PEF1, LRBA, BRAF, RAB5A, PDLIM1, ZCCHC17, FLOT2, EIF3C, YWHAZ, HSPA2, PALLD, PRC1, SUB1, SEC23IP, RAB13, SSRP1, FIGNL1, SLC25A6, RPL10A, FASN, MIGA2, INTS3, GLO1, SIN3B, TUBA4A, ATP1A3, CNIH4, NUFIP2, RPS13, CDK4, EPRS1, MRTFA, TRIP13, GDAP1, INTS2, CD99, STT3A, EIF3L, MCM7, HSDL2, STAG1, RBM22, KIF16B, TELO2, VPS13D, MT-ATP8, IPO7, NUCLEOLIN, CYFIP2, H1-4, WWOX, GCC2, SRRM1, VDAC3, AIMP2, RNF2, RAB18, GIGYF2, RPS4Y2, TIMM29, PTBP2, HSPA9, PCMT1, RRBP1, UFD1, RPS27A, STIL, NAP1L1, AIFM1, TPM3, ZMIZ2, GPI, SEC61A2, SAMHD1, PGRMC1, SLC7A11, GTPBP1, PCBP2, SDCBP, FAM133A, HSD17B4, GART, FXR1, ESYT1, MTOR, MT-CO2, FKBP4, MDH2, DVL1, GDI2, ATPAF1, XPO5, C1QBP, LZTS2, CLTC, PDIA3, IPO8, COPB2, RAN, SF1, MTMR14, GTF2I, THOC2, HNRNPH2, SUGP2, ORC4, NDUFAF2, DHX9, RPS20, ABCB7, RSRC2, RBM4B, DPM3, HNRNPF, TUBB4A, TBK1, RPL11, ANGEL1, EIF3F, NCAPD3, AGPAT1, VCL, CNOT1, PRAF2, EXOC4, WDR33, FUS, HELZ, ATP2A3, HPRT1, KPNA2, SRPRB, DIS3, CD2AP, RAB6A, MDN1, CDCA3, PTPN1, RAB11A, RNF213, MCCC1, ATP6V1H, NUP85, SMARCA2, ARHGAP17, HSPD1, DCXR, RPS4Y1, ECD, ARFGAP3, HNRNPA1, STMN2, COPG1, NKAPL, H2AC25, RANBP6, IRS4, SURF4, ILF2, HSPA8, HUWE1, ZFYVE16, MPP2, LMNB1, WDR41, FEM1B, SLK, ATG2B, ATAD3A, CDV3, HMOX2, RAC1, TSC2, PABPC1L, MAGED2, AAMDC, EIF4B, CSDE1, SMC1A, EIF4G3, ESYT2, HNRNPAB, DYM, CCT4, PSMC1, RPL26, ANKHD1, LUC7L2, DPYSL3, HK1, AASDHPPT, KIF5A, RPL15, COPB1, NTPCR, ATXN10, EFTUD2, MLEC, CYB5A, CNBP, GOT2, KIF5C, SAP30BP, FANCD2, USP33, COXFA4, SMC2, RP9, CWC25, VDAC2, ABCE1, PRDX6, RARS2, PRR11, CCT8, PRKDC, NRAS, SEPTIN9, SRR, UBC, CDK5, PTPN13, HADHA, HNRNPL, FANCI, SON, ARFGAP1, MFN1, SIPA1L2, KNL1, RPS24, RPS4X, CRYBG3, RPL7, YWHAQ, CISD2, ALDH18A1, MAVS, MTX3, JPT1, TRO, GK2, GGCT, ZWINT, FEN1, CAMSAP1, COMMD8, ANKRD17, POLD1, STOML2, SPAG9, RPL3, SNAP47, HSPA1L, LRPPRC, EEF1A1, SPART, XPOT, CYFIP1, ARAF, SRRM2, PGAM5, PRPF38B, C2CD4C, CRK, UBE4A, TACC3, AKAP1, RSRC1, ACAT1, SLC25A13, RBM4, TUBA3E, RNPS1, LUC7L, SFPQ, SEC31A, RPL31, ATXN2, SSR4, YWHAE, PDCD6IP, CDC42, ARCN1, BRAT1, PFN2, SAMM50, MTFR1, RHBDD2, EIF3D, SQSTM1, RAPGEF2, AKAP12, PPP1R10, RACK1, POLR2B, VPS13A, RAB34, EPB41L2, TRA2B, IRAK1, EIF2AK2, IPO9, WNK1, TRAK1, H2AC12, TMX3, RANBP2, SAAL1, TUBB4B, ATAD1, APC, MAP1B, TIPRL, SRSF1, UBAP2, ATP5F1B, HSPA6, ATP2A2, MIF, RGPD4, XPO1, RBM27, RETSAT, JUP, PABPC4, DPM1, OSBPL11, HNRNPCL1, IARS1, HLA-B, TK1, DPYSL4, TMPO, ETFA, RPL13, CAMLG, ARL6IP4, ARID1A, PRKACA, DNAJC11, MAP4, MON2, PSMC2, FARSB, ZNG1A, ZNG1E, VIM, SLC25A4, CIAPIN1, SMARCC1, DCTN1, CCT3, PCBP3, NCOA6, FAM91A1, EML4, PSMA4, IPO5, RPS25, TM9SF3, NUP153, CS, DHX15, ATP5MF, NUP50, MED15, GNAI1, HCCS, CORO1C, PABPC1, VCP, RPS6, TAF15, RPS2, COX5B, EPPK1, ARL1, NPLOC4, PPP1CB, CSTPP1, CCT2, CAPZA1, AFG3L2, TUBB8, KIF2C, HAT1, RBM3, NPEPPS, C8orf82, RPL8, DST, PCCB, AAAS, YME1L1, CHD4, SRSF4, EIF5A, NCAPG, BUB3, H2AJ, GNPAT, USP9Y, KDM3B, SNRPC, MCM3, EARS2, PEX3, RAB3GAP1, WDR6, ACACA, DHX30, PRKAR2A, NEK9, ACOT7, WDR12, RPS11, RFC3, LUC7L3, DDOST, PEX19, RHOT1, ANKS1A, EIF5B, CSK, CDC37, DHX40, LMAN1, EHBP1, H2AC21, RBM23, NUP210, ACBD5, DPYSL2, LARP1B, PRDX4, SRSF7, CCT5, PJA2, KHSRP, ZNF598, PSMD4, KIF5B, RPL32, TRIM4, PRDX1, COMTD1, TLN1, EIF4ENIF1, FLNA, RPL13A, AHNAK, EIF2S3, FNDC3A, COMT, MYO19, EIF4A3, GPD2, RPS9, CYCS, RPL18, RPRD2, RPN1, ZC3HAV1, NKAP, CHMP7, DYNLL1, GNAI2, PABPC3, TRABD, C1orf35, TFRC, TNRC6A, TARDBP, OCIAD1, PCNA, PGK1, SKA1, ACSL4, MSH2, DHRS7B, LETM1, RPS10, NOP58, DROSHA, BASP1, RPL23A, RAB5B, CYB5B, SNRPA1, PRPF19, ACADSB, RANBP3, POLD3, PDIA4, RPLP1, TSC1, RAP1A, RTN1, AKAP8, UBA1, MTARC1, XRCC6, HLA-C

Column: mmc3.xlsx-Enriched_VEH-Gene_ID
Genes (128): NUBP2, ACTR1A, KEAP1, NECAP1, GNAI2, NDEL1, SPTLC1, ANXA7, MICOS13, UBE2Q1, PEX13, WDR12, ARL2, STK25, PRMT8, OSBP, AFG3L2, ATP2A1, ABR, NDE1, SPNS1, IDH3A, COPB2, SLC27A1, MRTFA, POLD1, SPDL1, PXN, USP15, PIK3C2A, DVL1, CTPS2, JMJD1C, MSTO1, UBXN4, IGBP1, MAPK1, RAB3A, NCAPG, SMAP1, KNL1, MARCHF5, ALS2, DDX42, TMEM131, NCAPH, RUVBL1, MEPCE, DST, MIGA2, PRPS1L1, CD99, TBC1D4, APOOL, WNK1, ADD1, MTMR3, CTNNA1, SGSM3, PPP2R2B, SLC30A7, ECD, BRCA1, RAB33A, SCO2, RAB8A, RANBP2, KIAA0825, BNIP3, CSTPP1, SEC61A2, GRB2, PPP2R1A, SRSF3, UBE4A, RAB23, ATP5PD, GBF1, FLII, HLA-A, BRAP, CYB5B, TUBAL3, TIMM23, ZBTB33, COMTD1, KIF16B, PPP2R2A, ANK2, ERC1, ARPIN, GDAP1, EPPK1, RAB3D, BUB1B, ATAD3C, NPEPPS, STK24, GMDS, ABCB7, ORC4, KRT2, TBL2, MAT2A, ATAD3B, NIN, HLA-C, HECTD1, SNRNP70, KPLCE, ATAD3A, PCK2, CRK, LANCL2, SPRYD4, GK, PGRMC1, POLR2H, UTS2, MAPRE2, UCN, PPP1R15B, XPO4, DSG1, USP9Y, CHMP5, SLC39A6, GLUD1

Column: mmc3.xlsx-Enriched_MD-Gene_ID
Genes (232): RPL4, NASP, EYA4, CCT6A, LMNB1, CCT7, FAM133A, PRMT1, DDX52, EPB41L5, PELO, GATAD2B, YWHAB, MT-CO2, LDHB, PUF60, PRRC2C, COIL, MTARC1, NSUN2, MAP2K1, RPL26, PRPH, FARSB, HSPD1, SNRNP200, DHX8, ATP6V1B2, SNAP23, EIF3B, RBM22, CKB, MIGA1, RUFY1, HSP90AA1, BUB3, RAPGEF6, TAGLN3, CIP2A, ENO2, POLR2B, HNRNPC, NLRX1, THOC2, NAP1L1, HNRNPA0, RPS25, CIAO2B, HNRNPD, MAP2K2, PDIA4, NCOR1, TMPO, SRSF6, H2AC1, NUP153, TKT, PLEC, MAP7D3, RPS13, ATP6V1H, LDHA, RAVER2, EPB41L4B, USP10, PARK7, PABPC3, H3-4, CDC42, P4HB, RSRC2, ENO3, NKAPD1, DDX21, MCM4, JPT1, PRRC2B, ACACB, NME1, EIF4B, HNRNPAB, CTNND1, TACC3, CAP1, GART, SMC3, NAP1L4, EIF4G2, PKM, SLC38A2, AP2B1, MYH10, VIRMA, MAP4, TCOF1, LARP4B, RBMX, CDC37, SRSF1, SLC25A18, USP5, SFPQ, MID1, RPL35A, CSTF2, DNM1, NONO, EIF4A1, CANX, RAD50, LRRC7, H2AC21, RPL10A, ZFR, RBM14, H3-5, HSP90B1, TRAK2, PGK2, CLIC1, VIM, PPA1, ATXN2L, MED19, HAUS4, HSD17B12, HSPA5, CSNK2A1, RANGAP1, NCAPD2, SEH1L, SREK1, PSMD3, RPL18, PPA2, RABL6, SDE2, LBR, GOT2, ACAT1, YWHAZ, GFPT1, PABPC1, PFKP, FEN1, PIKFYVE, TRA2B, CCDC160, DNAJB1, MARCKS, PPP1R10, HSDL1, PDHB, YWHAE, NUDT21, ZC3H15, DBN1, STAMBP, SREK1IP1, CPSF1, TXNDC12, PRRC2A, OTUD4, PSMC1, SRSF2, BCAS3, NKTR, XPNPEP3, CAPZA1, FXR1, UBA1, NMT1, RNF213, H2AX, PGK1, RPL26L1, IPO4, QSER1, EPS15L1, FKBP4, SRSF8, PFN1, HNRNPK, CYB5R1, FLOT2, KIF7, DNAJB4, RBM12, SDHB, SRSF4, MAP1B, CNTNAP4, TMED10, RPLP1, SNX2, TSC2, OGA, AARS1, HAUS6, CNBP, RPS14, NMT2, HDGFL2, CYB5R3, TIMM44, RPL17, RPL22, AKAP9, ELOC, ENO1, SLC30A9, EIF4A3, TRIM28, DDX6, RAD21, RPL3, TAF15, EIF4A2, RCN2, FAM133B, NUCLEOLIN, SSBP1, CALD1, SYNCRIP, TAF7, MPDU1, PPM1G, TMEM43, RANBP1, FLAD1, TSC1, ETFA
